Source: Rummagene, which extracts columns of genes from supplementary tables. Genes are given as human symbols even where the study used another organism, and not in the table's order.

Genes (12): PSMD1 C12orf57 C4A C3 RPS21 SUPT20H C9 PLAC8 C6 C7 C5 C2
Column: ol5c00570_si_001.pdf-76-Atom_1

Genes (11): C7 BBS9 C12orf57 C3 C5 C2 C9 SUPT20H PLAC8 PSMD1 C4A
Column: ol5c00570_si_001.pdf-76-Atom_2

Genes (12): CD82 MIEN1 POLR3G F2 POLR3F POLR3E POLR3H RPS21 PSMD1 TBL1XR1 NUCLEOLIN F3
Column: ol5c00570_si_001.pdf-76-Atom_5

Genes (9): F3 POLR3F C3 C12orf57 C2 PLAC8 TBL1XR1 F2 C9
Column: ol5c00570_si_001.pdf-77-Atom_3

Genes (15): C5 PSMD1 NUCLEOLIN SUPT20H C7 TBL1XR1 C4A C2 C12orf57 C6 POLR3H C9 C3 PLAC8 RPS21
Column: ol5c00570_si_001.pdf-78-Atom_1

Genes (21): SUPT20H C4A C5 C9 C7 NUCLEOLIN PLAC8 MIEN1 F2 RPS21 BBS9 C2 C3 POLR3F C6 POLR3H F3 TBL1XR1 POLR3G CD82 C12orf57
Column: ol5c00570_si_001.pdf-78-Atom_3

Genes (6): MIEN1 CKLF TBL1XR1 RPS21 POLR3G CD82
Column: ol5c00570_si_001.pdf-79-Atom_1

Genes (6): POLR3G POLR3E CKLF NUCLEOLIN POLR3F CD82
Column: ol5c00570_si_001.pdf-79-Atom_2

Genes (6): RPS21 CD82 POLR3F POLR3G TBL1XR1 CKLF
Column: ol5c00570_si_001.pdf-79-Atom_3

Paper: PMC11915486
